Paper: PMC4608804
Source: Rummagene, which extracts columns of genes from supplementary tables. Genes are given as human symbols even where the study used another organism, and not in the table's order.

Column: pone.0140712.s004.xlsx-GH_concordance_five_centers_edi-gene
Caption: All relevant data are within the paper and its Supporting Information files (see **S2 Table**)  Detail for concordance study of 165 matched plasma vs. tumor sample DNA NGS.Somatic cancer variants from 135 patients with matched tumor DNA sequencing and plasma cell-free DNA (cfDNA) sequencing. Thirty additional patients had no somatic cancer variants detected in either tumor or blood. Definitions of column headers are as follows: refbase, reference genome (hg19) base at the position of genetic variant; mutbase, variant base; blood_acc, Guardant Health sample accession number for plasma cfDNA; t_acc, Guardant Health sample accession number for tumor DNA; blood_VAF, Variant Allele Frequency in cfDNA; t_VAF, Variant Allele Frequency in tumor DNA; concordance, whether variant was detected only in tumor DNA (“tumor”), only in plasma cfDNA (“blood”), or in both (“conc”); tumor_detected, whether tumor was detected in plasma cfDNA. The percent-agreement calculation was performed on samples where tumor was detected in cfDNA (“Y”).(XLSX)  Click here for additional data file
Genes (25): ATM, APC, PTEN, KIT, FGFR2, IDH2, EZH2, AKT1, NRAS, GNAS, VHL, ERBB2, CTNNB1, NOTCH1, SMAD4, KRAS, FBXW7, HRAS, PIK3CA, RB1, CDKN2A, ALK, EGFR, TP53, BRAF

Column: pone.0140712.s005.xlsx-tumor_truth-KRAS; pone.0140712.s005.xlsx-cfDNA_truth-KRAS
Caption: ranged from 50% to 100%, and specificity from 79% to 100% as shown in **S3 Table**  Two-by-two contingency tables for individual genes for the eleven most commonly mutated genes in the 54-gene panel as well as for the entire panel as a whole.The first worksheet compares cfDNA results against tissue NGS as the reference standard and the second worksheet compares tissue NGS against cfDNA NGS as the reference standard. Sensitivity, specificity and diagnostic accuracy with 95% confidence intervals are calculated for the eleven genes averaged together. Then the results using 2 x 2 tables for the entire 54-gene panel are calculated at bottom of each spreadsheet with 95% confidence intervals.(XLSX)  Click here for additional data file
Genes (10): FBXW7, PTEN, NRAS, BRAF, CDKN2A, PIK3CA, TP53, CTNNB1, APC, ALK

Column: pone.0140712.s006.xlsx-Sheet1-Gene
Caption: The exons in each gene targeted by the capture probes are listed in **S4 Table**  Covered exons in each gene in the 54-gene panel.(XLSX)  Click here for additional data file
Genes (54): CSF1R, MET, ABL1, JAK3, SMAD4, RET, ERBB2, KIT, NPM1, FGFR1, TP53, KDR, PROC, FBXW7, RB1, FGFR3, IDH2, SMO, CDH1, MYC, PTEN, SMARCB1, HNF1A, STK11, MPL, HRAS, AR, EZH2, IDH1, PDGFRA, GNAQ, NOTCH1, NRAS, CDKN2A, TERT, ERBB4, JAK2, GNAS, VHL, CTNNB1, ALK, GNA11, PTPN11, ATM, KRAS, BRAF, SRC, PIK3CA, FLT3, EGFR, APC, FGFR2, MLH1, AKT1

Column: pone.0140712.s003.docx-0-ABL1
Caption: Guardant360 is an NGS panel of 54 clinically actionable genes (**S1 Table**)  Guardant360 54-gene cell-free DNA NGS panel.Genes in bold with complete exon vs. critical exon coverage.(DOCX)  Click here for additional data file
Genes (7): KIT, SMO, PTEN, FGFR3, HRAS, BRAF, NOTCH1

Column: pone.0140712.s003.docx-0-AKT1
Genes (8): PROC, CDH1, IDH1, KRAS, ERBB4, FLT3, SRC, NPM1

Column: pone.0140712.s003.docx-0-ALK
Genes (7): IDH2, NRAS, CDKN2A, EZH2, GNA11, RB1, STK11

Column: pone.0140712.s003.docx-0-APC
Genes (8): MLH1, TERT, PDGFRA, GNAQ, CSF1R, FBXW7, JAK2, RET

Column: pone.0140712.s003.docx-0-AR
Genes (7): FGFR1, TP53, MPL, JAK3, PIK3CA, SMAD4, GNAS

Column: pone.0140712.s003.docx-0-ATM
Genes (7): MYC, HNF1A, PTPN11, VHL, SMARCB1, FGFR2, KDR
